Gene lists read by software from the paper's tables and supplementary files (Rummagene). Names were converted to human gene symbols, whatever the organism studied; row order is not kept.

Genes (1216): SLC27A1 SRRM2 PMAIP1 USP16 PPIF CANT1 MEF2D PIAS4 XIAP HAUS6 GASK1B DCP2 CCDC50 VAV2 CHST6 ZC3HAV1L PRR14L HOXA10 MET ENTPD7 CAPN15 WBP2 YRDC CLSTN1 VPREB1 TJP3 NME2 ZNF623 UBA52 CCNY AQP4 GTF3C4 DNAH17 DNAJB5 IGF2BP3 CALR PRMT5 H3C15 STARD3 OTUD7B CDKN2B SNU13 REXO2 SIM2 RFX7 CLDN12 MFAP3 CASS4 LITAF DVL3 PPAN-P2RY11 NOVA2 CPA4 JARID2 ATXN7L3B GRWD1 ZNF665 PLS3 NUP42 DCAF11 SLC22A23 MAN2A1 DOK3 PIM3 GNL3L ZNF644 FSD2 ZBTB46 VKORC1 MLX MPRIP NRF1 FRAT2 OSBPL8 PVR NCOR2 ACTR3B PEDS1 NFIX FOXK2 VDAC1 ZNF496 ARC SLC11A1 SATB2 SPTBN2 TMPRSS5 GNPNAT1 LRRC3C CLSPN MAX CTDSP2 USP22 MARK2 ITGA2 EIF4E PIGR IRF2BP2 GJA1 NPM1 GPR173 IDH3G NT5C1B-RDH14 CBY1 UBE2V1 SEPTIN1 SLC25A12 RIMOC1 NPTXR USP42 ZNF619 RNF130 FUT9 GSN ITM2B AIMP1 ILF3 GRK6 PPIA KLB TNFSF14 NFATC3 PPP1R16B RAN ACSBG1 DUSP8 IL2RB DCX CDKN2A NPY4R CLEC7A BTN2A2 TPI1 TSPAN14 VDAC2 PPIAL4G CDKN3 UBAP2 RPS17 DENND4B VSIG10 COX6B1 GHSR BTRC EEIG2 ATP13A4 CABP4 PYGO1 ASB6 NUDT21 EAF1 CNOT6L MED24 ARL3 MAK16 PRPS1L1 PRRC2C LANCL3 CLN6 IQSEC2 ARHGAP17 PTGES3 HSPB6 QRFPR GLCE GART ATP6V1A PNPO ZSCAN9 HOXC6 MAG DUSP22 CD99 SMC1A ICOSLG PACS1 UBL4A NANOS1 CCDC74A MYO5C COX6A1 EIF2B5 ZNF354C MYO6 GOSR1 NT5C MORF4L2 CCDC39 PTEN GTF2H5 RPL14 TOR4A SNTB2 PAQR5 MDH2 EN1 CAPZA1 ALKBH6 EXO5 LSM4 KIAA0513 OBI1 TOP3A ORC1 UNC13D SENP3 MIMS1 MLXIP RIMKLB CCDC120 MTMR10 ZFP37 CDH7 PAK1 IVNS1ABP CD46 CANX ATXN1 HES6 NFAT5 ASTN2 FANCF GPN1 SHCBP1 SERINC1 C20orf96 VAT1 CDK4 BIRC5 AXIN1 SNAP47 ZNF677 CACNA1B NFE2L1 GTPBP2 NKIRAS2 YOD1 MORC4 PRDX6 MRPS16 PRLR ZNF749 MCM4 TJAP1 ESD HLA-A ASB16 ARF1 FHL3 PSMF1 IFRD1 APOL6 CCNF IFFO2 HNRNPA3 RBM23 HNRNPUL1 HAP1 PTGS2 GRK3 RERE FKBP5 DNAJB9 SACK1C ITGB3 HIF1AN GNE H2BC13 IGF1 LAMA5 MARVELD1 RAB2A HSPA4L DCLRE1B ATP6V1B1 ACTBL2 SLC2A8 RAB40C ZNF148 TMT1A ZNF256 VEGFA POLR3D NCAPH SYNCRIP FAAH DPF1 DLX6 TMEM51 SYN3 SH3BP5L ATPAF2 RPL13A MYORG VPS13D SCAF1 PRKACB ZIC2 LSM12 OMA1 FBXO44 COX15 ZBTB33 NRP1 RGR ELK1 PDSS1 GAN UGGT1 GPR75 PAICS HOXB13 ECPAS RPS16 TP73 IMP4 PPP1R15B STX6 WAC OLFML2A TCF3 UNK MED30 HNRNPA1L2 EIF2A CRK TRAF6 H4C2 DNAJC14 RAB7A USP48 ZFAND5 APPBP2 MAPK1IP1L ANKFY1 HECTD2 PPTC7 FXYD1 PLEKHA3 HNF1A CSTF2 RNF185 CALM3 EWSR1 ATP5F1B EP400 RNF10 ARHGEF6 EEF2 SYNM SHOC2 GGA1 WNK1 RPRD2 RAC1 R3HDM1 ZNF385A TMPO SEC14L1 RREB1 PAK2 USPL1 IGFBP4 SLC9A8 NEDD4L HIC2 ALS2CL PHLDA3 RPL7L1 HSD17B10 HSPA8 RPL27 ZNF260 SATB1 POLR2A ECH1 TSC1 TMEM101 ZNF460 C3 NCAPD3 SLC35H1 TNRC6C COTL1 UEVLD CYTIP ZNF813 PDE4A NUFIP2 MYH14 RAB9A HOXC4 RNF157 CMBL SNRPG LRCH3 TECPR1 H2BC9 CAMK2N2 CYBA BYSL CREBRF KRABD2 GHITM GPAT4 ARF3 AKAP6 TPM2 PAF1 PDPK1 BCOR FKBP14 YTHDF1 SORCS2 SETD1A GSR NXT2 ZFP64 TMEM215 PLCD3 RANBP6 ZNF652 PPP1R7 YAE1 PAX5 CCNI SF1 RNF41 TMEM37 NRG4 RXRB TMCO1 ATG2B PLEKHG2 UGT8 TNRC6B SMOC1 CDK14 AK2 CABIN1 MAT1A HOXA9 ACTG1 IKBKG KMT2C GORASP2 ATP1A1 SLC25A37 PTTG1 NBPF8 CMAS TBCCD1 USP1 PGAM1 KHSRP AIP PSRC1 EIF3J PTPN4 H2BC12 PITX1 U2SURP ARHGAP26 IDH3B TNRC6A MARCHF4 NUDT7 RPL9 NAV1 CCNB1 RTTN TMTC1 SUMO1 NRXN3 ARL5B CC2D1B ZNF282 SERPINA4 PLEC HSPA9 CTNS H1-4 MYLK3 AKIRIN1 TEAD1 RNF122 UBE2S PDZD4 PIP4K2B XBP1 TMEM64 GPT2 NT5C1B YIPF5 NDUFA3 CPLX1 SH2B1 ZNF543 FAM117B OSBP YPEL2 CSDE1 UCP2 MCRS1 PPFIA3 NOS1AP PANK3 SIK1 TRIM10 EPB41 ACTR2 NSFL1C KMT2A USF2 GPR107 ARL10 RNF216 VPS37C C10orf71 SGTB ADCYAP1 VAC14 ARID1A MICA BLTP2 UGDH FBXL16 ARL8A H3C10 ALG9 SLC5A6 PPP1R11 RAD23A NUAK2 SYNJ2BP YIPF6 SYNGR2 PPIL4 TAOK1 NIT2 GXYLT1 SBF1 USP14 P2RY10 SFT2D2 ZBTB7B PPP1R14A PLSCR1 MDM2 FKBP1A TNFRSF13C SHISAL1 HORMAD2 H3C2 RBM38 TNIP2 STARD4 SNRPD2 RIPK4 H2AX LRRC27 FEM1A RAB22A BCL7B SUPV3L1 NR2F2 EPM2AIP1 TSPAN10 NAV2 CPEB3 POLR2F SDHC ARHGAP31 TAGLN LNPEP TCN2 DYRK1B TOE1 ARL9 HDIP1 PFKM SIX3 SAMD14 COPA H2AC18 GOLM1 RRP7A POC1A NKD1 DPP3 SBK1 NDUFA11 ABCF2 HRH2 UNC5A CNNM2 FAM234B VOPP1 SAMD4B TBC1D25 WBP1L SNRNP48 VMP1 FBXL13 RNF111 SCO1 NANOG TMEM43 NRBP1 GABRR2 BANP RTL8A RPS12 SLC28A1 TONSL CDS2 EEIG1 SLC7A5 H4C15 SLC25A44 ZNF275 FNDC3B HOXD3 DRP2 CLN8 CYBRD1 ASCC2 P4HA1 CTNNBL1 ABCB5 SLC49A4 CFAP251 TMEM167A TMEM33 SWAP70 DFFB AGK PCMTD1 MAPK1 HSP90AB1 GLG1 CKB RPL36 MYOZ2 MEOX2 TMEM138 COX20 EIF2B3 GNAI2 NCOR1 NDUFS5 POLR2D ANKHD1 ZEB2 GRPEL2 ZNF607 HHIP PLEKHG5 CCDC74B HSD17B12 CLUH PIGP TIMM29 SERBP1 ANKHD1-EIF4EBP3 ATP6V1F SLC2A1 TET3 SLC25A5 SNRPB DCAF7 RUNX1 ZNF70 CPD RAB3D ORMDL2 RPS4X MED28 RPL10 NLGN2 PRDX3 PSME3 SHLD1 TBC1D14 ALDH1B1 MRPS5 MYBL1 TMEM25 FAM217B MICAL2 EARS2 ZYG11A PNN SRRM4 INO80D KLHL42 IGF2BP1 SIX1 ITPRIPL2 HLA-DRB5 L2HGDH INTS3 TRIML2 TOB2 TMEM63A WDR26 PTBP1 RARA RPL30 G3BP1 FLOT1 GSTM3 BTG2 YWHAE NALF2 HMGA1 PWWP2A PLS1 KCNN3 EIF3F CYTH3 PARD6B TP53 RPS27 CHSY1 ZNF462 SRCAP DNLZ AVL9 C2CD2 POLR3E GJD2 ACTB GLYR1 RRM2 WARS1 UFM1 PFDN6 SLC29A1 POU3F3 ZSWIM1 CDC42SE1 PRR12 LYSET LBR ILRUN ACP3 ZDHHC3 SRP68 MSI1 SUGT1 SYAP1 TG CD44 SOD2 CCDC88A ZNF860 TFAP2A SRCIN1 PITPNM3 KLHL15 SLC35A3 ANXA11 HAAO SLC6A13 GALNT2 SH3GL1 ENPEP KPNB1 DEFB105A CAPNS1 ZNF695 WDR77 F2RL2 MTO1 RPS6KA3 FOXP1 GFRA1 SALL1 HSPA1B SF3B3 TSN ANG TUBA1B OAZ1 GNAI1 GATA6 TASOR2 GIGYF1 PARP11 PROSER1 FBXO31 MTAP GARIN1A ZNF451 PEX11B ALG14 TAL1 NPEPPS AQP1 NEO1 METTL17 GATAD2A BPTF PNPLA6 ARHGAP22 HPS3 FXN MFSD8 PLD3 AHI1 CYLD ZNF101 SP2 KDELR1 C5AR2 MTPAP IL6R IER3IP1 SPRYD4 SMARCAD1 RPS6KA1 HUWE1 CD209 UBXN2B PCYT2 PRDM12 MOCS1 DCAF4 SHISA9 EIF4EBP3 SETD3 IPPK FBXO28 MYLK ACTN4 RPL7A SPRING1 ATP7A OPA1 PCBP2 NDUFA5 NECTIN2 SLC7A14 SAR1A TDP1 NXN ZNF845 RPAP1 RAB6B HINFP POLR3K CCT3 GBP2 CHD1L CHRDL1 CCDC71L MED26 TMCO6 MRPS10 POM121 DNAJC22 ZNF436 GDE1 PEDS1-UBE2V1 SORBS1 MKNK2 TSPAN9 TMEM94 COL4A1 ENTPD5 IP6K1 ZC3H12B FAM234A TUB TSPYL2 VPS45 NACC1 NOL10 COMMD4 PSMD9 CSE1L GAPDH MED12 NIBAN1 IGSF6 TCP1 TRIM66 NT5C3A TUBB2A ZNF600 ISYNA1 ZNF490 NOL9 ZFX GNAS PDLIM1 HEYL AUP1 REL CSTF1 ADD2 PPIL6 MCL1 CYP24A1 DGCR6L TMEM119 PAPOLA WSCD1 BPNT1 EPHA4 HDLBP TLE3 UQCC2 MYO1D ATF7IP UBE2G1 TXNRD1 MATCAP1 RAB5IF ARL5C RPH3A CDCA3 SLC25A36 SF3A3 GCDH KCNA5 ULK1 WDR13 LRP12 HNRNPA1 PTP4A2 MRPS18B CBARP DTX4 RNF115 OTUD1 ZNF740 ROBO1 FMNL3 SEC24A CFAP77 ZNF799 HOXB8 B4GALT1 TGIF2 SCIMP RTN4 CEP170 POP1 CTRC NF2 ANKRD39 BLOC1S6 PYGO2 TSPAN6 EMC1 CCDC83 TPM3 RNF103 EIF3L RAB5B GOT1 ANKRD52 ZNF786 PCBD2 SCN7A H2AC12 GRB2 FLAD1 DIP2A KBTBD6 TRAPPC2 NPR1 BMI1 SLC30A4 PRX ING5 SRM MELTF PPP4C TUBGCP2 ZNF710 MED23 IFFO1 IKBIP RPL8 NME1-NME2 SMARCC2 SOCS5 ZNRD2 SPRY3 DTX3 CLASP1 SDF4 CD3E ORAI2 TPD52 DECR1 PTPN9 RNF125 ZDBF2 HIP1 KCTD15 HACE1 IGF1R EIF3C NXT1 TRIM14 RSRC1 TENT5B FAM180B SIX4 CTPS1 SLC9A3 ZNF646 CLIP2 PSMD10 SAA1 ANP32B EXT1 KCTD2 H2BC11 BCL2L1 MOSMO BMP3 SLC3A2 LONP2 TRIP4 DIAPH1 H2BC17 SPARC TSPYL4 SMUG1 GUF1 GALK2 MRM3 ZC3H4 TMEFF2 NPM3 OCRL SRF COG5 UBN2 TLK2 CKS1B IGF2 MPI ZNF134 RAD51D FMO1 RALY RITA1 ARID5B PTPN11 ZNF432 ZNF629 SACK1G ETNK1 LMNB1 ZNF318 KDM5C VAV3 ANP32A RRM1 KIAA0040 REPIN1 PSMD11 XPO6 IFNAR2 DGKE SHMT1 BANK1 QTRT2 CENPM ARHGEF2 CHD9 CHTF8 VGF H1-1 SINHCAF TMEM98 CDK2AP2 DEFB105B GLUL ERC1 CDKN2AIP TBC1D13 CNBP NOC4L CDKL1 JPH2 DHRSX VSTM5 CALU DGKH BTN3A2 ATP2A3 ADISSP ATP13A3 TFRC BTBD9 ZNF566 VCL TM9SF1 MIPOL1 PPWD1 ABHD16A STOML2 BRSK2 TLL1 EDC3 ZNF562 RPS6KA5 NPLOC4 FANCA CD226 TRIM67 CIAO1 ZNF267 SMG1 ADCY1 TLCD5 SLC2A4 PPT1 SLC38A2 INTS11 PEG10 WNT3 FLYWCH2 MIF SLC16A1 TAC1 LHFPL3 DR1 CD300LB TSC22D2 TRPC5 HYOU1 TUBB GPRC5B CTNNAL1 GINM1 GLDN KCNK6 ABCA2 SPEN TRAF4 RELA UBA1 ZNF155 EZH2 LYZ MMS22L MDN1 RAP1A MYC GREM2 ATP6V1B2 CCDC88C PKM ZCCHC3 HSPA4 DPYSL2 SYF2 UBAP2L ARPP19 TAF15 GALNT1 SERF2 BRD4 RAB11FIP1 TSR1 YIPF4 KMT2D GOLGA7B DCTN5 PGAM5 EN2 AMELX EPGN PPIL1 NET1 CBX5 EDA2R RPLP1 SLC6A8 PDHX MAPK8IP3 CREB3L2 BET1L MRE11 ACOX1 EPB41L1 NTN1 SRSF7 FNBP1 ZXDB UBQLN4 CSNK1A1 DUSP7 MRPL9 DCUN1D3 TFDP2 RAB18 LONRF3 KCTD7 HOXB5 SLC47A1 CHRM3 CEBPD EIF4G1 ABLIM1 CCND2 SEMA7A NQO2
Column: oncotarget-09-3097-s006.xlsx-Foglio1-Unnamed_1
Caption: × 10–8 or positive regulation of transcription, DNA-templated (GO:0045893, p = 4.2 × 10–7) (**Supplementary Table 2B**)

Paper: PMC5790449
